Paper: PMC7933351
Source: Rummagene, which extracts columns of genes from supplementary tables. Genes are given as human symbols even where the study used another organism, and not in the table's order.

Column: 41419_2021_3521_MOESM1_ESM.docx-1-Gene
Caption: RNF126 overexpression plasmid with the FLAG-tag to upregulate the expression of RNF126 (Supplementary Fig. **S2A**)  Supplementary Tables
Genes (6): PTEN, CCND1, GAPDH, AKT1, EGFR, RNF126
